Paper: PMC11713512
Gene lists read by software from the paper's tables and supplementary files (Rummagene). Names were converted to human gene symbols, whatever the organism studied; row order is not kept.

Column: mmc1.docx-0-Gene
Genes (6): GAP43, GAPDH, MRC1, NCAM1, NGF, PMP22
